Source: Rummagene, which extracts columns of genes from supplementary tables. Genes are given as human symbols even where the study used another organism, and not in the table's order.

Genes (40): KCNG2, KCNE4, KCNB1, KCND2, KCNA3, KCNQ5, KCNS2, KCNK17, KCNU1, KCNC2, KCNQ1, KCNIP4, KCNA5, KCNMA1, KCNG1, KCNH6, HCN2, KCNH8, KCNT2, KCNH1, PKD2, KCNA2, TMEM38A, KCND3, KCNB2, KCNA4, ABCC8, KCNK3, TMEM38B, KCNF1, KCNH5, KCNC1, KCNG3, KCNK5, KCNJ15, KCNK9, KCNIP1, KCNS3, KCNH7, KCNK13
Column: v1.xml-Table_3-GENE

Paper: PMC3278516
